Paper: PMC6001025
Source: Rummagene, which extracts columns of genes from supplementary tables. Genes are given as human symbols even where the study used another organism, and not in the table's order.

Column: 13058_2018_980_MOESM2_ESM.docx-0-Gene
Caption: genes include well-established markers of luminal breast cancer: GATA3, FOXA1, and PGR (Additional file **2**)  Supplemental tables. (DOCX 30 kb)
Genes (24): ABAT, ABCC8, AGR3, AR, BBOF1, CCDC170, DNAH7, DNAI7, DNALI1, DRC3, ESR1, FOXA1, FUT8, GATA3, IGFALS, IL6ST, LRRC46, MLPH, NAT1, REEP6, SAMD15, SCUBE2, TFF3, ZNF552

Column: 13058_2018_980_MOESM2_ESM.docx-0-Gene_1
Caption: genes include well-established markers of luminal breast cancer: GATA3, FOXA1, and PGR (Additional file **2**)  Supplemental tables. (DOCX 30 kb)
Genes (24): ANKRA2, ANKRD42, ANXA9, ATOSA, DNAAF4, ECI2, EVL, HSD17B4, IFT22, MYB, NEK10, NOSTRIN, PRR15, RSPH1, SIDT1, SLC22A5, SLC44A4, STK36, SUOX, TCTN1, TMEM144, TMEM25, TTC8, ZMYND10

Column: 13058_2018_980_MOESM2_ESM.docx-0-Gene_2
Caption: genes include well-established markers of luminal breast cancer: GATA3, FOXA1, and PGR (Additional file **2**)  Supplemental tables. (DOCX 30 kb)
Genes (25): ACOT4, AGR2, ARSG, ATP5MC2, CFAP184, CIRBP, CRIP1, DACH1, DYNLRB2, ELAPOR1, ERBB4, FSIP1, GASK1B, GREB1, IFT88, IGBP1, LRG1, MYO5C, OGN, RGS22, SLC7A8, SPATA4, TBC1D9, THSD4, WFS1

Column: 13058_2018_980_MOESM2_ESM.docx-0-Gene_3
Caption: genes include well-established markers of luminal breast cancer: GATA3, FOXA1, and PGR (Additional file **2**)  Supplemental tables. (DOCX 30 kb)
Genes (24): ABCC11, ACSM1, ALDH6A1, APH1B, BBS1, CA12, CAPN13, CYP21A2, DNAJC12, EFCC1, ELOVL5, FBP1, FBXO36, KIF9, NINJ1, NME3, NME5, PGPEP1, PHYHD1, PTPRT, PYCARD, RALGPS2, TPRG1, ZFYVE16

Column: 13058_2018_980_MOESM2_ESM.docx-1-TCGA_NDRG1_positively_correlated_gene_list
Caption: genes include well-established markers of luminal breast cancer: GATA3, FOXA1, and PGR (Additional file **2**)  Supplemental tables. (DOCX 30 kb)
Genes (20): ABTB2, ADM, AGO2, ATP6V1C2, BOP1, CA9, DSCC1, ENO1, KRT16, LEMD1, PDK1, PSAT1, RGS20, RRAGD, SLC25A32, SLC6A2, TMCC2, TMEM65, VEGFA, YEATS2

Column: 13058_2018_980_MOESM2_ESM.docx-1-TCGA_NDRG1_positively_correlated_gene_list_2
Caption: genes include well-established markers of luminal breast cancer: GATA3, FOXA1, and PGR (Additional file **2**)  Supplemental tables. (DOCX 30 kb)
Genes (20): ART3, B3GNT5, CHRM2, EGFR, FANCE, FOXL1, FZD9, GJB6, HSF1, KCNK5, MICALL1, OPRK1, PGK1, PKP1, PLOD1, PTDSS1, RDH10, SCEL, SLC2A1, YBX1

Column: 13058_2018_980_MOESM2_ESM.docx-1-TCGA_NDRG1_positively_correlated_gene_list_4
Caption: genes include well-established markers of luminal breast cancer: GATA3, FOXA1, and PGR (Additional file **2**)  Supplemental tables. (DOCX 30 kb)
Genes (20): AMD1, ANKS6, ATAD2, CHRAC1, CTPS1, DLX5, DLX6, EN1, GABBR2, GSDMC, IL12RB2, IL20RB, MATN4, MED30, MRPL15, MTBP, MTHFD1L, NARF, RNF182, SBSN

Column: 13058_2018_980_MOESM2_ESM.docx-3-Gene_expression_in_NDRG1_Altered_cases_compared_with_unaltered_cases
Caption: genes include well-established markers of luminal breast cancer: GATA3, FOXA1, and PGR (Additional file **2**)  Supplemental tables. (DOCX 30 kb)
Genes (19): AGR2, AGR3, AR, DACH1, EGFR, ESR1, FOXA1, FSIP1, GATA3, GFRA1, HORMAD1, KRT16, KRT6A, KRT6C, NAT1, PGR, PSAT1, SCUBE2, TFF3

Column: 13058_2018_980_MOESM2_ESM.docx-4-42_Gene_Pan-Cancer_NDRG1_Correlation_Signature
Caption: genes include well-established markers of luminal breast cancer: GATA3, FOXA1, and PGR (Additional file **2**)  Supplemental tables. (DOCX 30 kb)
Genes (21): ADM, CA9, COXFA4L2, DSC2, EGLN3, ERO1A, ESM1, GJB2, HILPDA, ITGA5, KCTD11, KRT16, MXI1, NDRG1, PGF, PPFIA4, PTHLH, PTK2, TGFB1, VEGFA, ZNF395

Column: 13058_2018_980_MOESM2_ESM.docx-4-42_Gene_Pan-Cancer_NDRG1_Correlation_Signature_2
Caption: genes include well-established markers of luminal breast cancer: GATA3, FOXA1, and PGR (Additional file **2**)  Supplemental tables. (DOCX 30 kb)
Genes (21): AK4, ALDOA, ANKRD37, BNIP3, BNIP3L, ENO1, ENO2, GAPDH, HK2, LDHA, P4HA1, P4HA2, PDK1, PFKFB4, PFKP, PGAM1, PGK1, PKM, PYGL, SLC2A1, TPI1
